Paper: PMC5805289
Source: Rummagene, which extracts columns of genes from supplementary tables. Genes are given as human symbols even where the study used another organism, and not in the table's order.

Column: pone.0192446.s008.xlsx-Sheet1-Common_CVDs_genes
Caption: of the selected genes associated with common, Mendelian and congenital CVDs are given in **S1 Table**  The genes of common, Mendelian, and congenital CVDs analyzed in this study.(XLSX)  Click here for additional data file
Genes (878): ABCA1, ABCB1, ABCC6, ABCD1, ABCG1, ABCG5, ABCG8, ABHD16A, ABO, ACAD10, ACAT1, ACE, ACE2, ACSM3, ACTA2, ACVRL1, ACY1, ADAM10, ADAM15, ADAM17, ADAM33, ADAM8, ADAM9, ADAMTS13, ADAMTS4, ADAMTS5, ADCY6, ADD1, ADD2, ADH1C, ADIPOQ, ADIPOR2, ADM, ADORA2B, ADORA3, ADRA1A, ADRA1B, ADRA2A, ADRA2B, ADRB2, ADRB3, AFG2B, AGER, AGT, AGTR1, AGTR2, AHR, AHSG, AKR1B1, AKR1B10, AKT1, ALAD, ALB, ALDH2, ALOX12, ALOX15, ALOX5, ALOX5AP, ALPL, AMPD1, ANG, ANGPT1, ANGPT2, ANGPTL4, ANPEP, AOC3, APCS, APEX1, APH1B, APLN, APLNR, APOA1, APOA4, APOA5, APOB, APOBR, APOC1, APOC2, APOC3, APOC4, APOE, APOH, APOL1, APOM, AQP2, AQP4, AR, ARG1, ARG2, ARHGAP9, ARHGEF1, ARHGEF6, ARL6IP5, ARSG, AS3MT, ATP1A1, ATP1A2, ATP1B1, ATP2A3, ATP2B1, ATP5F1B, ATP5PF, AVP, AVPR1A, B2M, BAG6, BDKRB1, BDKRB2, BDNF, BGLAP, BGN, BLVRA, BMP10, BMP2, BMP4, BMP7, BMPR1B, BMPR2, BRAP, BRINP3, BSG, BTN2A1, C1QTNF1, C3, CA12, CA2, CACNA1C, CACNA1D, CACNB2, CALCA, CALCRL, CAMK2D, CAMP, CAPG, CAPN10, CAPN2, CASP1, CASP3, CASP8, CAT, CATSPERZ, CAV1, CAV3, CBL, CCL2, CCL22, CCL23, CCL5, CCN2, CCN4, CCR2, CCR5, CCT7, CD14, CD163, CD34, CD36, CD40, CD44, CD59, CD86, CDH1, CDH13, CDH5, CDKN1A, CDKN1B, CDKN1C, CDKN2A, CDKN2B, CEBPA, CETP, CFH, CFLAR, CHEK2, CHGB, CHI3L1, CHIT1, CKMT1B, CLCNKA, CLCNKB, CLDN5, CLU, CMA1, CNDP1, CNR1, CNR2, COL1A1, COL3A1, COMT, CORIN, CPB2, CPE, CPS1, CPT1A, CREB3L3, CRHR1, CRP, CSF1, CSF3, CSK, CSMD1, CST3, CTF1, CTH, CTNNB1, CTSB, CTSG, CTSL, CTSS, CX3CL1, CX3CR1, CXCL1, CXCL10, CXCL12, CXCL16, CXCL5, CXCL8, CXCR3, CXCR6, CYBA, CYP11A1, CYP11B1, CYP17A1, CYP19A1, CYP1A1, CYP1A2, CYP21A2, CYP27A1, CYP27B1, CYP2C19, CYP2C8, CYP2C9, CYP2D6, CYP2J2, CYP3A4, CYP3A5, CYP4A11, CYP4A22, CYP4F2, DAB2IP, DBH, DDAH1, DDAH2, DIO2, DKK1, DNM1L, DPP4, DRD1, DUSP1, DYRK1A, ECE1, EDN1, EDN3, EDNRB, EGF, EGFR, EGR1, ELANE, ELAVL1, ELN, EMILIN1, ENG, ENPEP, ENPP1, EPHX1, EPHX2, EPO, ERAP1, ESAM, ESR1, ESR2, ESRRA, ETS2, F11R, F12, F13A1, F2, F2RL1, F2RL2, F3, F5, F7, F8, FABP3, FABP4, FABP5, FASLG, FBLN5, FBN1, FBN2, FCAR, FCGR2A, FCGR3A, FCGR3B, FGA, FGB, FGF1, FGF2, FGF21, FGF23, FGF5, FGFBP1, FGG, FH, FKBP1B, FLT1, FMN2, FMO3, FN1, FNDC1, FOXC1, FOXC2, FOXO1, FOXO3, FOXP1, FOXP3, FOXP4, FPR1, FPR2, FRMD4B, FSTL1, FSTL3, FTL, FURIN, GAS6, GATM, GCG, GCGR, GCH1, GCK, GCKR, GCLC, GCLM, GDF15, GDF2, GGT1, GH1, GHR, GHRL, GJA1, GJA4, GNA12, GNAQ, GNAS, GNB3, GOSR2, GP1BA, GP6, GPT, GPX3, GPX4, GREM1, GRK2, GRK4, GRK5, GRN, GSN, GSTA1, GSTM1, GSTM3, GSTO1, GSTP1, GSTT1, GUCA2B, GUCY1A1, GZMB, H6PD, HABP2, HAMP, HAS2, HAVCR2, HBA1, HBEGF, HDAC4, HDAC5, HEY1, HFE, HGF, HIF1A, HLA-A, HLA-B, HMGB1, HMGCR, HMOX1, HNF1A, HNRNPC, HOXA4, HP, HPSE, HSD11B1, HSD11B2, HSD3B1, HSD3B2, HSPA1A, HSPA1B, HSPA1L, HSPA4, HSPA8, HSPB1, HSPD1, HSPG2, HTR2A, HTR4, HTRA1, IAPP, ICAM1, ICOS, ID1, ID2, IER3, IFNG, IGF1, IGF1R, IGF2, IGFALS, IGFBP1, IGFBP3, IKBKB, IL12B, IL15, IL18, IL18BP, IL1A, IL1B, IL1R1, IL1RN, IL20, IL23R, IL2RA, IL32, IL33R, IL4, IL6, IL6ST, IL7R, ILF3, INHA, INHBA, INPPL1, INS, INS-IGF2, INSIG1, INSR, IRS1, IRS2, ITGA2, ITGA2B, ITGAV, ITGB3, ITGB5, ITLN1, ITPR3, JAK2, JAM3, JDP2, JPH2, JUN, KAT2B, KCNA5, KCND3, KCNE1, KCNH2, KCNJ11, KCNK3, KCNMA1, KCNMB1, KCNQ1, KDR, KIF6, KL, KLC1, KLF15, KLF2, KLF5, KLHL3, KLK1, KLK3, KLKB1, KLRK1, KNG1, KYNU, LAMA4, LBP, LCAT, LCN2, LDHA, LDLR, LEP, LEPR, LGALS1, LGALS2, LGALS3, LIMK1, LIPC, LIPE, LIPG, LMF1, LOX, LPA, LPL, LRG1, LRP1, LRP5, LRP6, LRP8, LRRC56, LTA, LTBP4, LTBR, LTC4S, LYZ, MAOA, MAP1LC3B, MAP4, MAPK1, MAPK14, MAPK7, MAPK8, MAT1A, MBL2, MC4R, MDK, MEF2A, MERTK, MEX3C, MFN2, MGP, MIF, MLYCD, MMP1, MMP10, MMP12, MMP13, MMP3, MMP8, MNDA, MPO, MTHFD1L, MTHFR, MTTP, MUC16, MYBPC3, MYL2, MYL9, MYOC, NAMPT, NAT2, NAXE, NCAM1, NCEH1, NEDD4L, NFATC2, NFE2L2, NFKBIL1, NGB, NGF, NISCH, NOD1, NOL3, NOS1, NOS2, NOTCH3, NOX1, NOX3, NOX4, NOX5, NPC1, NPC1L1, NPPA, NPPB, NPPC, NPR1, NPY, NQO1, NR0B1, NR1D1, NR1H3, NR1H4, NR3C1, NR3C2, NRG1, NUPR1, OLR1, OPA1, OPTN, OSBPL10, OSBPL8, OTC, OXT, P2RY12, P2RY2, PAK1, PALLD, PAPPA, PARP1, PCNA, PCSK9, PDC, PDE1A, PDE4D, PDE5A, PDGFB, PDGFC, PDGFD, PDGFRB, PDHA1, PDK1, PDPN, PEPD, PF4, PGF, PGLYRP1, PHOX2A, PIK3R1, PIM1, PLA2G10, PLA2G2A, PLA2G3, PLA2G6, PLA2G7, PLAT, PLAU, PLAUR, PLCB2, PLEKHA7, PLIN2, PLOD3, PLTP, PMF1-BGLAP, PNMT, PNOC, POMC, PON1, PON2, PON3, POPDC1, POSTN, POU5F1, PPARA, PPARD, PPARG, PPARGC1A, PPIA, PPP1R1A, PPP1R2, PPRC1, PRCP, PRDX1, PRKAA2, PRKCB, PRKCD, PRKCZ, PRKG1, PROC, PROM1, PRRC2A, PRSS8, PSMA6, PSMB9, PSMD9, PTGDS, PTGES, PTGIS, PTGS2, PTH, PTHLH, PTK2B, PTPN1, PTPN22, PTX3, QSOX1, RAMP1, RAMP2, RAMP3, RAPGEF3, RARRES2, RBP4, REN, RETN, RETNLB, RGS2, RGS5, RHOA, RHOB, RLN1, RLN2, RNASE3, RNASE4, RNLS, ROBO4, ROCK1, ROCK2, RORA, ROS1, RSAD2, RTN3, RTN4, RUNX1, RYR1, S100A1, S100A12, S100A4, S100A8, S100A9, S100B, SAA1, SAMD9, SARS2, SCARB1, SCARB2, SCD, SCG2, SCNN1B, SCNN1G, SDK1, SELE, SELENOP, SELL, SELP, SELPLG, SERBP1, SERPINA1, SERPINA12, SERPINA5, SERPINC1, SERPIND1, SERPINE1, SERPINF1, SEZ6L, SFMBT1, SFTPB, SGK1, SHBG, SHH, SIRT1, SLC12A2, SLC12A3, SLC22A1, SLC22A2, SLC22A3, SLC22A6, SLC22A8, SLC26A4, SLC2A12, SLC2A4, SLC2A5, SLC2A9, SLC4A4, SLC5A7, SLC6A18, SLC6A19, SLC6A2, SLC6A4, SLC6A9, SLC7A1, SLC8A1, SLC9A1, SLCO1B1, SLCO4C1, SMAD1, SMAD4, SMAD5, SMAD6, SOCS1, SOCS3, SOD1, SOD3, SORBS1, SOX18, SPP1, SREBF1, SREBF2, SRF, SRY, ST8SIA1, STAT1, STAT3, STC1, STEAP4, STK39, SUCNR1, SUMO4, SVEP1, TAP1, TBX4, TBX5, TCF7L2, TERT, TF, TFAP2B, TFPI, TGFA, TGFB1, TGFB3, TGFBR1, TGFBR2, TGFBR3, TH, THBD, THBS1, THBS2, THPO, THRA, TIMP1, TIMP2, TIMP3, TIMP4, TJP1, TLR2, TLR4, TLR5, TLR9, TNF, TNFAIP3, TNFRSF11B, TNFRSF12A, TNFRSF14, TNFRSF1A, TNFRSF1B, TNFRSF25, TNFSF10, TNFSF11, TNFSF12, TNFSF12-TNFSF13, TNFSF15, TNFSF4, TNNI1, TNNT2, TOR2A, TP53, TPH1, TREM1, TRIB3, TRPC3, TRPC4, TRPC6, TRPM6, TRPM7, TRPV5, TSHR, TSPO, TTR, TXN, TXNIP, TYMP, TYRO3, UCN, UCN2, UCP1, UCP2, UGT1A1, UMOD, UNC93B1, USF1, UTS2, UTS2B, UTS2R, VAMP8, VCAM1, VDR, VEGFA, VEGFC, VIP, VKORC1, VNN1, WNK1, WNK4, WNT5A, WWOX, XBP1, XDH, XPNPEP1, XYLT1, YWHAZ, YY1, ZFPM2, ZNF202, ZNF652

Column: pone.0192446.s008.xlsx-Sheet1-Mendelian_CVDs_genes
Genes (310): AARS2, ABCC9, ACADVL, ACE, ACE2, ACTA2, ACTC1, ACTN2, ACVRL1, ADIPOQ, ADORA1, ADRA2C, ADRB1, ADRB2, AGK, AGT, AGTR1, AGTR2, AKAP10, AKAP9, ALG10, ALG10B, ALMS1, ALOX5AP, ANK2, ANKRD1, APC, APOA1, APOA5, APOC2, AR, ARHGAP31, BAG3, BEST1, BIRC5, BRAF, CACNA1C, CALM1, CALM2, CALM3, CALML3, CALR3, CASQ2, CAV3, CAVIN4, CCL2, CCNDBP1, CD40LG, CD46, CDH2, CEBPD, CEP85L, CFC1, CHGA, CHRM2, COA5, COA6, COL1A2, COTL1, COX15, CRP, CRYAB, CSRP3, CTF1, CTLA4, CTNNA3, CX3CR1, CXADR, CYP11B2, DAG1, DES, DLG4, DMD, DMPK, DNAJA3, DNAJB6, DNAJC19, DSC2, DSC3, DSG2, DSP, DTNA, DVL2, DYRK1B, ECE1, EDN2, EDNRA, EDNRB, EMD, ERBB2, ESR1, ESR2, EYA4, F13A1, F2, F5, F7, FADD, FAS, FEZF2, FHL1, FHL2, FKRP, FKTN, FLNA, FLNC, FPGT-TNNI3K, FRS2, FXN, G6PC3, GAA, GATAD1, GCLC, GCLM, GFER, GJA5, GLA, GLB1, GNAI2, GNL3, GPD1L, GPIHBP1, HADHA, HCN4, HFE, HLA-DPB1, HLA-DQB1, HLA-DRB1, HLA-DRB4, HLA-G, HOPX, IFNG, IGF1, IGF1R, IGFBP1, IGFBP3, IL10, IL17A, IL1B, IL6, ILK, ITGB3, ITPR2, IVNS1ABP, JPH2, JUP, KCNA5, KCNE1, KCNE2, KCNH2, KCNJ2, KCNJ5, KCNQ1, KRAS, LAMA2, LAMA3, LAMA4, LAMP2, LDB3, LGALS2, LMNA, LPL, LRP8, LTA, MADD, MAP2K1, MAP2K2, MARCKSL1, MED23, MEIS2, MFAP5, MIB1, MMP1, MMP14, MMP2, MMP3, MMP9, MRPL3, MRPS22, MTO1, MUC16, MYBPC1, MYBPC2, MYBPC3, MYH11, MYH6, MYH7, MYL2, MYL3, MYLK, MYLK2, MYLK3, MYO6, MYOM1, MYOT, MYOZ2, MYPN, NCKIPSD, NDUFB11, NDUFV1, NDUFV2, NEBL, NEXN, NFKB1, NOS3, NPPA, NPPB, NPPC, NPR2, NR3C2, NUP155, OBSCN, OLR1, OSM, PDLIM3, PGM1, PIGL, PKP2, PLB1, PLN, POLG, PRDM16, PRF1, PRKAG2, PRKAR1A, PRKG1, PSEN1, PSEN2, PSMA6, PTPN11, PYGB, RAF1, RBM10, RBM20, ROBO3, RPL36A-HNRNPH2, RYR2, SCN1B, SCN2B, SCN3B, SCN4B, SCN5A, SCO2, SDHA, SDHB, SDHD, SEC61G, SEMA3E, SERPINE1, SGCD, SGO1, SGSH, SLC25A3, SLC25A4, SLC29A3, SLC6A2, SMAD6, SMAD9, SMARCA4, SNTA1, SOD2, SOS1, SPAG9, SPINK5, SSUH2, STAT3, STK4, SYNE1, SYNE2, TBC1D8, TBXAS1, TCAP, TGFB1, TGFB3, TGFBR1, TGFBR2, THUMPD1, TMEM43, TMEM70, TMPO, TNC, TNF, TNFRSF11B, TNFRSF12A, TNFSF10, TNFSF12, TNFSF4, TNNC1, TNNI3, TNNI3K, TNNT1, TNNT2, TP53, TPM1, TRDN, TRIM37, TRIM63, TRPM4, TSFM, TTN, TTR, TXNRD2, TYMS, UNC5B, USF1, VCL, VWF, WASHC5, WDPCP, ZMPSTE24

Column: pone.0192446.s008.xlsx-Sheet1-Congenital_CVDs_genes
Genes (62): ABCC6, ACOT2, ACOT4, ACTC1, AFF4, ANGEL1, AREL1, B3GAT3, BCOR, CBS, CITED2, COL5A1, CRELD1, DCAF4, DLST, DTNA, ENPP1, ENTPD5, FOS, FOXC1, GATA4, GATA6, GDF1, GJA1, GPATCH2L, HEATR4, IFT43, IRX4, JAG1, JARID2, LTBP2, MIDEAS, MKKS, MLH3, MTHFD1, MTRR, MYH6, NEK9, NFATC1, NKX2-5, NKX2-6, NOTCH1, NR2E1, NR2F2, PANK2, PAPLN, PROX2, PTGR2, RARB, RTN4, SALL4, STRA6, TAB2, TBX1, TBX20, TBX5, TLL1, TTLL5, VEGFA, VRTN, ZC2HC1C, ZIC3

Column: pone.0192446.s009.xlsx-A_PJL_ClinVar_4-5_030417-Gene
Caption: 02 variants with ‘likely Pathogenic’, significance for CVDs in 1000 Genomes Project PJL population (**S2 Table**)  ClinVar’s pathogenic, and likely pathogenic variants found in two datasets i.e., 1000 Genomes Project PJL and ExAC SAS.(XLSX)  Click here for additional data file
Genes (5): DSP, GATA4, MYOM1, NOTCH3, PRDM16

Column: pone.0192446.s009.xlsx-B_ExAC_Clinvar_4-5_030417-Gene
Genes (60): ACTN2, ANK2, ANKRD1, APOC2, CASQ2, CRELD1, CSRP3, DMD, DSC2, DSG2, DSP, EMD, F13A1, F5, GATA4, GJA1, GLB1, GPD1L, JPH2, KCNA5, KCNE1, KCNE2, KCNH2, KCNQ1, LAMA2, LDB3, LMNA, LPL, MFAP5, MIB1, MYBPC3, MYH6, MYH7, MYL2, MYL3, MYLK2, MYOM1, MYPN, NCAPH2, NDE1, NDUFV1, NKX2-5, NPPA, PKP2, PRDM16, PSEN2, SCN2B, SCN5A, SCO2, SDHA, SGO1, TAB2, TMEM43, TMPO, TNNI3, TNNT2, TRPM4, TTN, TTR, VCL

Column: pone.0192446.s012.docx-0-Gene
Caption: Besides this, 08 highly differentiated and 02 severely differentiated deleterious SNVs were also observed (**S5 Table**)  Deleterious SNVs of Pakistani population which are highly and severely differentiated from global populations of 1000 Genomes Project.It is note-worthy that two severely differentiated SNVs (rs560826688 and rs563254260) are both related to hypertension.(DOCX)  Click here for additional data file
Genes (10): AARS2, CD44, DYRK1A, LRP5, LTBP2, SAMD9, SARS2, SERPINF1, SMAD6, SYNE2
